Gene lists read by software from the paper's tables and supplementary files (Rummagene). Names were converted to human gene symbols, whatever the organism studied; row order is not kept.

Genes (12): BANF1, COL1A1, DBI, DPH3, GTF2H3, NSUN5, NUBP1, PRR3, SSU72, TIMM17B, TKFC, VPS4A
Column: scrt7.nxml--Gene
Caption: genes across samples. IPA was used to evaluate the presence of co-regulation among the **2**  Description of 10 potential internal-control genesBANF1DAKDPH3GTF2H3NSUN5NUBP1PRR3SSU72TIMM17BVPS4ACOL1A1DBI

Paper: PMC3226301
